Source: Rummagene, which extracts columns of genes from supplementary tables. Genes are given as human symbols even where the study used another organism, and not in the table's order.

Genes (2428): CTSB C19orf53 PLEKHB2 LDHA NUCKS1 IFITM2 PGRMC1 FAM162B MIDEAS NSA2 SOCS3 PRKCA TUBA1A LRRFIP2 SLK SF3A2 UQCRB DYNC1H1 SRP14 TAF13 EIF6 TUBB4B RHBDF1 PFDN6 SRSF5 TPD52L2 AHCYL1 SPPL2A RGS2 NOX4 DYNC1I2 PSMD10 RAB6A COL6A6 PSMB6 PFDN5 PRDX6 RAB1B SLC4A7 AXL ORAI3 ESYT2 RPS15A TXN CCZ1B TGFB3 FAP TMBIM6 CLK1 PRSS23 NUPR1 C1QTNF2 MTHFD2 DEPP1 CBX4 TSPAN8 MEDAG TMEM205 HYCC1 AP3B1 COL1A2 COL8A1 SKIC8 GSTO1 PPP1R14B GLIPR1 LEPR MFGE8 SIPA1L2 C1QTNF4 RPL10A DSTN TMEM106C UBB FAM114A1 IL7 RBPMS SH2D4A MAMDC2 BBLN HGF TRMT10A LSAMP ACOT13 RPP21 VCAM1 PFDN4 PFKP SAFB2 DDT MMP27 NDUFB6 RWDD1 ATP5PD CAPS CDA CDYL GNB1 PEX39 IRF2BP2 ZFTRAF1 TMTC1 KIFAP3 TLNRD1 ENDOD1 TALDO1 MLF1 HIC2 COXFA4 MPG HRCT1 LTC4S HSCB SNX7 EIF3J FGD5 RPL12 SET SMG9 KLF5 MXD4 EDNRB CCL4L2 PHF13 FNDC5 LUZP1 MACROH2A1 PFKFB3 SEC11A ATP6V1F CCND1 PPP1R15B RNF24 MRPS21 PRKAR2A DPT BPTF NBDY RNF181 CLIP1 TUBB6 BST2 RPL37A ABCA1 ITGA11 RAB23 NDUFAB1 HMGCS1 IL11RA PTPRC EDF1 CSNK2A2 ARL5B EHD2 GLT8D2 RLIM ACTR1A PABPC1 ADRA2A NEDD8 MT-ND2 SMIM26 DENR PANX1 TLE4 SCRN2 ARL4A MYADM SEMA6A C12orf76 PLK3 EIF4B ZCCHC24 CTSH ERF CTNNA1 AGAP1 RBMS1 ADAMTS1 RAP1B GALNT10 EBF3 PLEKHG4 LYSMD2 CERCAM DUSP1 USP53 MORN2 MT1G MTHFD1L ALDH1A3 KNOP1 IRF7 CLOCK TNFRSF10B DYNLL2 TJP1 CBX1 HNRNPL ATP2B4 CRISPLD2 KANK1 AASDH MRPL21 PLD3 AQP3 VPS4B TMEM109 CCDC88A CDC42BPA PDPN RBM43 PDLIM3 GPX4 TIMM13 SELENBP1 F10 BRD2 RAP2A CAMK1D DEPTOR TNFAIP2 FNBP1 RPL37 FCER1G RAB8B POLD2 PPARG ST3GAL4 ATP5PF CD151 LSM7 RPN2 DNAJB4 SF3B2 COA6 PSMD3 CDC42BPB YWHAH ZFAND5 MAP1B RPS5 GUSB DYNC1LI2 FAU CYC1 BAG3 COX5A NMB ABHD14A ACSL3 SRSF10 MAP1A MIF SMAD3 NNMT CUEDC1 HACL2 CDC5L JDP2 ATP6V0D1 CD99 SPAG9 DLGAP4 CERS4 ZC3H6 COLEC12 SBDS CFDP1 BDP1 IVNS1ABP MRPL36 YPEL4 IRF9 NDUFB7 EDIL3 APOC1 XPNPEP2 COL6A1 COPS9 MAPKAP1 C2 TXLNA AFF4 PEPD NUCLEOLIN CACNB4 SEMA3B COL6A2 SRGAP2B PGP LRRN4CL ARPC3 GPR183 GOLIM4 RBM47 MRC2 PDAP1 MAP4 SCAF11 IMPA2 HTRA3 EIF4G2 SLITRK4 ADM MITF RPL41 RUFY3 COPB1 LIMA1 JPT1 TFG TRIM25 SEMA3C MRPS33 STAT1 ANGPTL5 PPP1R10 ACKR3 ABHD5 AAMP TMA16 TMED9 STX4 PTGFR SCRN1 TMSB10 POLR3D TAP1 PLSCR1 TNNT3 SFPQ ADSS2 RBM8A HSP90AB1 PSMD7 SNRPD2 SRSF7 KLHDC3 ISG15 ARHGDIA CAMTA1 GADD45G SRM SLC52A2 SRGAP1 NDUFB2 LRRFIP1 NCEH1 CTTNBP2NL TMED5 SPTAN1 VKORC1 EPDR1 SLC6A6 A1BG MRPS6 RRAGA HSBP1 CALHM2 FLII GOLGA3 ID1 KIAA1671 ZFHX3 LSM5 CLIP3 TNFSF13B CEBPD CPB1 RALBP1 ARHGAP28 SNRNP200 TC2N TCF4 AP1S2 ERC1 PNKD AREG CD55 AIF1 MT-ND6 KLF12 KLC1 JCHAIN CDC42EP2 BMP2K CSNK1A1 SF3B6 STON2 UQCRFS1 C1QB ROR1 ASPN TCP1 EIF4G1 MT-CYB ABI3BP TTC27 MGLL NEDD9 YTHDF2 KIF5B PXN VEGFA SSBP2 VCL ARL3 KRAS ICAM1 VSIR OSBPL10 ZNF706 RBMX2 TSPAN18 RAB7B XRCC6 SNX18 GPAT2 SEPHS2 MLF2 TNS1 FAM13C EMC4 RASSF5 CLTA LNPEP PRDX5 ADGRD1 BTG1 NDFIP1 RPL22 HINT1 CAVIN3 PICALM TAX1BP1 WNT2 CDH11 SERTAD1 SHARPIN YPEL2 PIN1 PSAP MAPRE2 FSCN1 CNTFR DMAC1 ZFYVE21 RET FAM53C RCN3 VSTM4 RFX1 MED31 SNRPF ATP23 WEE1 COX17 ANXA2 ARL2BP TNXB CEBPB NME2 ACOT9 HNRNPU FOXC1 THBS3 DCTN1 AUP1 TECR ID2 FRAT2 ATP2B1 NXT1 PAMR1 YTHDC1 ARLN CES1 TTC32 MS4A6A EFEMP2 G3BP2 NDUFA3 ANAPC11 VIM DAP C1R KIDINS220 STAT2 NUDT4 OLFML3 POLR3GL NR2F2 DDOST SPRYD3 RECQL SNF8 MT-ND4L WDR1 EIF5B CCL4 PSMB3 DNAJC15 WNT10B NDUFC2 PLA2G2A RPL15 CD83 AIMP1 ITGA5 TSPYL2 SUDS3 ARHGEF12 ARPC2 ERP29 WDFY3 SRPK2 SEC23A PKN1 FBXO33 NDUFA2 CSRNP1 CXCR4 HNRNPH3 S100A13 NASP C1QA EVI5 HSPA5 HECA PPP1CA KPNA2 KLF10 TOMM5 SP5 CHRDL1 PHLDA1 TRIM8 PA2G4 MAFK MFAP5 DTX1 ATP1A1 NUCB2 SEC13 INO80 GSN TMEM35A MAZ RYBP ANXA6 HLA-DPB1 APCDD1 POLR2A PPP2CB UQCRH TAX1BP3 CREB3L1 TOP1 ZBTB21 MPC2 ADIRF PTGIS ORAI1 ANK2 HSPE1 EIF3A PTGER2 RPL10 TUBA1C CDR2 SBNO2 MANBAL CCDC59 MANF PGRMC2 STK17A CXCL12 UQCC5 RABGEF1 CCPG1 HTATSF1 SH3PXD2B AP2B1 DYNLRB1 RNF213 COX7A2 MT-ATP8 PIN4 RPL35 GXYLT2 H2AZ1 GIPC1 VASH2 RABGAP1L BAD DNAJC19 AZIN1 EGR2 ACE SLC41A1 TSC22D2 OAZ1 BCLAF1 UQCR10 HSD3B7 MAP7D1 GTF2B SESN1 PRDX1 TSLIG1 MYDGF BCAT1 PBRM1 MCF2L ATP5F1A NDUFA13 TTLL7 TCF25 ADAMTS5 IFI27L2 RAB10 UGP2 MFAP2 AFAP1 EIF3E SCCPDH TEDC1 CYTH1 YIPF2 HSBP1L1 IMPDH2 LDB2 SCN1B ESF1 PXDC1 PLEKHA4 RAB5C LMO4 IGBP1 IRF1 HEATR5A TGOLN2 VCP INTS6 LRP1 CXXC5 FGL2 RNH1 ADRM1 PLEKHG2 AGTR1 ENY2 RRBP1 ANKS1A MIX23 FMC1 DDX5 SRSF4 SRSF3 MT-ND4 CTSS SKI SMDT1 TRAM2 DEGS1 ACLY CMTM3 RPL23 ALPL CTSL COL1A1 RPS21 GNAI3 RPS11 SAMD4A ILF2 ZEB1 VAMP8 LRRC75B NUDT1 SSNA1 LURAP1L ARL2 TINF2 RAB13 NCOR1 SH3BP5 GPCPD1 CAPG MYO1E AIDA MAP3K8 PNRC2 FSTL1 STIM1 TAF11 NTM BMP1 PUM3 RB1CC1 PRDX4 FZD1 SNRPB2 TPR NCOA1 NPR1 ASPH GLUD1 CBR3 ANXA11 PDLIM5 CHIC2 MEST TOMM7 AIF1L ATP13A3 PPP1R12B ADI1 PHKG1 TBCB FARP1 COPZ2 C3 CTNNB1 FAM50A SF3B5 DOCK4 DNASE1L3 UBR1 CD74 RPL22L1 MRPS7 METAP2 ZC3H13 CFH TIMP4 UBE2E2 MAPK8IP1 NOP10 RPL32 CD63 PXYLP1 MCUB RTF2 HK1 RBM7 CST3 CTBP2 TPM3 COA5 CCL2 CITED4 EGR1 RPL13A CCL3 HLA-DRA PAPLN RAB7A BEND6 CIRSR IPMK LIMS1 TRIO RAB11B MGAT4B MIDN ACYP1 RHEB FAM43A RBFOX2 A2M SLC37A3 FAT1 AQP1 ABI1 BRD10 GNAI2 TNIP2 EAPP LTBP1 PIM3 LAMTOR2 SDC2 ISOC2 CEP152 UBE2S PID1 ATF4 HMCN1 OST4 CRK LRRN3 RPL27 APOL6 SMC6 KPNB1 FABP3 PCBP2 SMOC2 IPO5 CCNY MT1A NAGLU CTR9 HSPA4 BAZ1A CHI3L1 UXT ELOVL6 PKD2 OSTF1 LRRC75A ZNF668 CHMP1A TES INMT RPA3 SMAD7 RNF19B PSMD11 CASP4 EFNA5 GJA1 RBM5 SAP18 EIF1 S100A11 BAG1 PTPN12 CRIP2 RGS16 PELI1 IER2 SLC38A2 ARHGAP29 SIRT1 UTRN R3HCC1 CREBRF TIPARP RERG GUK1 TNS2 DYNLL1 CIRBP STYXL1 CYP27A1 PEMT MMP24OS UQCRQ DDR2 RHOC COX7A1 RSRP1 CHURC1 CAP1 SYS1 SPATA6 JAZF1 UBE2Q2 CTDSPL ITGBL1 PPP1R15A TMEM14C TPI1 HOXB2 SMARCA4 OLFML2A CD58 PDIA3 IL6 ATP5MK CYCS HLA-DMA DDX3X COL14A1 MSN CWF19L2 MICU1 MT1E JAG1 ACTN4 IDH3G PDHB IL17D IER5 NDUFA1 SERPINF1 NANS RPS12 RPL36 SETD5 PEAR1 UQCR11 PSMC3 CTDSP1 PLAC9 ADD1 ENSA GOLM1 DNAJC8 NCKAP5L SYCE1L MPZL1 ZFP91 SLC39A14 MTUS1 PLCG2 CCDC107 SOBP ARL4D WAC GLS EIF5 CD9 LGI4 RPS15 SERPINE1 CAPZB HRH1 SERPINB6 RFLNB HLA-DPA1 HOOK3 AHR TUBB OLFM2 SELENOH FNDC1 MDH2 RAB22A NDUFB1 TPRKB INO80C ETF1 SEC61A1 TACC2 CELF2 COX8A RPL7 VWA1 NEU1 ITGB5 ZFP36 PNRC1 PRDM2 EMP3 MARCKS TMSB4X FKBP10 TP53INP2 SSBP1 RPL36AL AGAP3 CCDC152 TMEM45A SOD2 AKT1 CTSA BCL7B TRAF5 LPIN2 TAOK1 ADRB1 NAGK AKAP13 GADD45A MRPL17 NDUFAF3 MAP4K4 ARL4C JUNB RGS1 MAFG PLBD1 TMOD3 DYRK2 CSNK1D COL3A1 SSR3 H1-0 IL13RA1 COX20 CAST RPL17 MAGED1 DPYSL3 UBR4 RAI2 EPRS1 HIGD2A TRAK1 CKAP4 GLT8D1 S100A4 ANXA5 MAT2A RNASEH2C MT-ND3 CCDC6 CYRIB SATB1 DGKZ LSM4 PLEKHO1 CDKN2AIP ABL2 ILK ACVRL1 HSD17B10 EPHX1 MXD1 CHLSN CLEC2B DDX18 UBTF KTN1 PPP4R1 RPL28 SLC19A2 NDUFS6 OSBPL8 SLPI BZW1 TENT5A KANK2 C11orf96 COL15A1 DYNLT1 VDAC2 CILK1 OGDH IGFBP7 FAM180A YWHAQ RSL24D1 PSMG3 MGST3 SOCS1 NDUFAF2 AAMDC SH3GLB2 HDGFL3 LGR4 LAMTOR5 STAT3 BLOC1S1 HEG1 NDUFB4 PSMD2 ISLR BAX SPATA13 RPLP2 CLTB ADAM9 WWTR1 PERP ASXL1 GBP1 ARF4 SNRPG RARRES2 YWHAG CPQ HIVEP1 GNAS MMP19 SERPINB1 SWAP70 HABP4 AKR1B1 KRTCAP2 DPY30 PTX3 UQCRC1 MCRIP1 RPL18A PSMC1 KDSR IL4R GFPT1 SYF2 RTF1 SSBP4 DCXR MT1X CFAP36 FN3KRP SEMA4A CRELD2 RPS13 RPS28 RNF187 MIEN1 PDK4 SPAG17 CYB5R3 FKBP9 UACA RPLP1 ANTXR1 C12orf57 NRBF2 PFDN2 CHMP1B TBC1D12 PSENEN HLA-DRB1 IQGAP1 SPTY2D1 TRA2B BTG2 ANKRD36 PAQR3 RPL29 H2AC6 ATP5ME CBLB CCDC186 CDK6 RPL36A PSMA5 SAMD4B HSPA12B TLR4 PCOLCE2 COX7B EPN2 ARID4B NFIL3 FGF14 SNU13 MYCBP2 CAPNS1 ICE1 IER5L XRCC5 CEP350 SCAMP2 CPE FILIP1L EHD4 HIVEP2 ACTR2 APOD PLXNA4 OSBPL11 TFAM ING1 SPATS2L DDX21 RDH10 RPL11 FEM1C LAMTOR4 PRNP ABRACL HSPD1 SFRP4 H1-10 ARHGAP32 NDRG1 GPSM2 H2AJ NHSL1 PROCR RGCC KMT2C SGK1 AMMECR1 AKAP19 HPGD SNX6 CALU NT5E NENF SDHB MNAT1 PSORS1C1 FGFR1 PDCD5 USP16 PSMB5 FOSL2 DNPEP EFHD1 RGS10 BCAP31 CAPN2 ANKRD10 EIF1B PPP2R1A CHCHD10 SFRP1 TPBG HDGF SNX5 RPS27L SRRM2 PSD3 DLG4 PURA PTBP1 RPL39 LGALS1 LRP3 UBE2E3 PHLPP1 IGSF10 HSPB6 DNAJA1 CALM1 GOLM2 RPL3 CDC42EP1 DAG1 SRPX2 H2AZ2 RNASEK PTHLH MYLIP TNFSF9 SLC25A25 ARF1 RPL26 KLF4 ATP5F1B RALY DKK3 LAPTM4A CCZ1 MMD TMEM70 BCHE KDELR2 MAPK1 ETS2 SMIM3 CREB3 CD44 C1QTNF3 GTF2H5 HMOX2 RSF1 JUN PYGB LMNA C1orf54 TMEM258 EIF5A HNRNPR S100A10 CXCL3 AMD1 PARK7 RPL31 P4HA2 TAF10 PMEPA1 KRT10 IWS1 TBX15 FAM107B APC VAMP5 ZFP36L2 ADAMTS2 YME1L1 PLEC PYHIN1 SMC5 POLE3 SRGN OPTN JMJD8 ATP5IF1 CCM2 FOXO3 KLHL21 PAK3 POLE4 STC2 STK35 RPL24 SMIM14 FNIP2 TMED3 PUF60 MTIF3 ARHGEF3 DHRS4 GABARAP TDG CXCL8 DEK GEM RCAN2 ZNF106 NOVA1 ATG101 ARIH1 DCN FST TPM1 ZC3H12A ENO1 KDELR3 LAPTM5 MAPK6 FLNC NDUFA11 LMF2 PTOV1 TSPAN14 NBL1 ANXA4 UPP1 ATP5MG CSKMT PTH1R TRIB1 MUC12 CFB TUBB2A FAM13A JMJD1C HEXB APOL2 LPAR1 EMILIN2 KIF21A SETD7 TWF2 MT-ND5 PPTC7 MT-CO2 UGDH MT-CO1 VMP1 SMG1 RAN PTGFRN NFKBIZ GOLGB1 CDV3 UBE2E1 RABEP2 SPRY1 ANXA1 ARL8A PFKL GNG5 HM13 HUNK THBS1 MT-CO3 ATP5F1E RBMX UBE2J1 PLPP3 BTD TGFBR2 UBE2Q1 TMEM64 CMC2 TZMP1 GSDME RALA WSB1 RNF130 PTRHD1 GGT5 VCF2 CMIP IDS ZNF521 ASAP2 FKBP8 ARPC1B IFRD1 SYNJ2 CHD1 PGK1 TNS3 CIZ1 DCUN1D3 RND3 RETREG1 GADD45B SMARCE1 CHCHD5 RNASE1 DIAPH1 PTPN2 RPL34 LITAF SUSD6 OSR2 ACBD3 CSNK1G3 TSPAN3 ST3GAL5 ADAM17 WIPI1 TMEM132C ZNF217 RPL35A SAMHD1 NABP1 CLINT1 COPG1 HNRNPM LGALSL ROCK2 COPB2 CCNL1 LEPROT GLIPR2 PGM5 FER PTEN ARHGAP20 DUSP2 NAP1L1 IGFBP5 BLOC1S6 TYMP STMN1 NICOL1 TMF1 HELZ2 ZC3HAV1 ELF2 NFE2L1 ARGLU1 RASL11A UGCG SPARC MVP SLC3A2 CCDC124 PLEKHO2 NFATC2 SRGAP2 PMP22 CCDC146 CENPW IER3 RSU1 SON TNFAIP3 C17orf58 CALR KLF6 RASSF8 CAPN1 MT1M MZT2B HNRNPA3 SEC31A CTDSP2 TIMM10 SH3PXD2A LIMCH1 HCFC1R1 DCBLD2 IGFBP4 FLNA PTPRE KDM7A TMEM165 GPAA1 DIS3 EIF2AK2 UQCC3 NTN4 GOLGA2 GAPDH CSDE1 MT-ND1 EIF2S2 TMEM221 SNX9 TOB1 ARCN1 MRPL51 TCF7 PSMD8 CAMK2N1 SPARCL1 TIMM8B TIMP1 LACTB ARF6 PDIA6 HRAS IFI16 SVIL B4GALT2 EIF4A2 RTL8C PALM RPS23 LTBP4 NDUFAF8 ATP11A EFHD2 ATP5MJ MINDY2 PRPF40A SVBP PPRC1 GPRC5A COTL1 PRPF6 GAS7 S100A16 IGFBP3 SH2B3 CCDC69 RPS19 PLAUR GRK5 LSM6 TEKT3 HAS2 BACH1 ZCCHC10 SLC25A33 RRAGC TMA7 NMT1 NFKBIA BIRC6 LGALS3BP YWHAZ LRRC4C TRIM47 GOLGA4 LAMTOR1 SEC24D SLIRP IMMP1L RAP1A CRY1 MDH1 PMM2 COMMD6 LAMP1 CADM3 NR4A2 SOD3 KIF9 HNRNPH1 TPPP3 ARL6IP5 ARID5A ERAP2 UBE2D3 PTPN14 TARS1 GSTP1 MTDH RUNX1 TMEM170A GOPC TGFBR3 EIF4A3 LOXL1 RAB8A CXCL14 CAVIN1 DPP7 RBX1 GALNT1 PPIC YBX1 MRPL33 MCL1 PLEKHM2 TMX4 SLC2A3 SAT1 UST UBL4A FN1 CYP7B1 QKI TMOD2 BAG2 MRPL52 RHOA RAB2A COX14 TUBA1B REL FUS NEXN HAS1 RPS8 KREMEN1 F2R TNFSF10 YIPF5 CMC1 UBL3 NDUFB3 P3H4 HIGD1A EN1 BICC1 COMT SLC9A9 MYO6 CEP164 CLN8 CD302 CAMKK2 MXI1 RNMT CDKN1C ITGAV MYO9A PABPC4 SEMA3E TPT1 FAM229B HLA-DQB1 BRD7 ERRFI1 SERF2 LHFPL2 HNRNPA1 TNFAIP6 NSUN6 SIRPA COX7C HDLBP RECK RAB5A AKIRIN1 HGSNAT ACAA2 FKBP1A MOXD1 KGD4 NDUFS5 KIF3B H2AC20 IRX2 NDRG2 RPS9 MAPKAPK2 ZCRB1 PHPT1 LSP1 NDFIP2 LSM8 BOC CRABP2 EMP1 NOPCHAP1 AKR1A1 SLC40A1 PIM1 RPS25 WDR83OS RAC1 SETX TTC3 UBA52 MAGED2 HSPA1B OTUD1 UBXN1 RPL14 PPIB MAGOH P4HB ZFP36L1 CARMIL1 CNOT12 CD81 SERINC3 NDN POLR2I STK38 FXYD1 BHLHE40 MYL12A ATP5MF ADAM10 RAD23A ZNF385A TMEM160 HTRA1 TGFB2 ELOB DYRK3 TOPORS PNPLA8 SREK1IP1 BTBD7 PRRC2C TIFA GCLM GTF3A GPC3 TP53BP2 EEF1B2 MYL9 PLXNC1 VPS25 FBXW11 LMCD1 CPT1A CD70 SSR4 KHDRBS3 FNDC3B EDEM2 LAMB2 TYROBP SYNE2 ANXA2R PPP1R7 H3-3B CDH13 LAMA4 CALD1 ATL3 IPO7 PRRX2 CD164 TANC2 POLR2F CEMIP2 CKB OAF RPL18 MT-ATP6 CEP126 DBN1 TRA2A SEM1 CDKN2C RPS4X DBP S100A6 R3HDM2 MYO9B LRRC59 TRIP10 PDCD6IP HIF1A GLTP ANKRD11 LRRC17 WIPF2 H2AC25 DEXI RUVBL2 IFIT3 ATOX1 SDCBP PKM HMCN2 ENPEP PTPRN2 SMC1A FNIP1 AUTS2 DNAJB1 LYZ ARID5B DDAH2 CRIPT THAP2 ADH5 LAPTM4B H3-3A TFDP2 ITPR3 ACTG1 RPL9 RPS20 VCAN EHD1 NDUFB11 CAMLG PDCD6 FAM171A1 SNRPE TMEM100 ATP1B3 SNX21 ABHD2 YBX3 SERPINH1 RPS24 CIB1 AADAC COL4A2 SRPX INHBB LSM10 BTBD6 MT2A MYH9 OSR1 LOX TPGS1 RBM3 MEX3B COPS7A PTTG1IP KLF3 CYB5A GRINA VASN SCARA5 EBP NDUFC1 KLF9 CDK4 FOS CNIH4 LONRF3 EGR3 CXCL2 HEXIM1 CAMK1 MYOF TMEM43 JUND ID4 PLAT DTD1 SLC5A3 COIL PPP3CA MRPL41 S100A9 TNFSF12 SGMS2 CTSD CILP KIF1B SMAP2 COPS6 TUSC3 ID3 RPN1 SREBF1 PSMB1 IFT25 DAD1 ATP8B2 KIF13B RIN2 SMAP1 MYL6 CCDC25 E2F6 FBLN7 RCN1 NAA38 CDKN1A ZNF302 TRAM1 BAIAP2 PDE4DIP POLG2 MRPL57 MRFAP1 MARVELD1 FAM177A1 SRPRA LRRC8C ELOC KLF2 C14orf119 COL8A2 SURF4 TCEAL4 MAML2 ADAMTSL1 TRIL PTGES RPL21 ANKRD28 HNRNPA0 LOXL2 SHC2 ITPKC ELL2 ABL1 GALNT12 FKBP2 CYFIP1 SRA1 CYGB C12orf75 MAGEH1 GRN GDF11 OTULIN SMC3 NEK7 ROMO1 UQCC2 RPL27A CA5B STRN3 FBLN2 MAP3K12 OSER1 SELENOP INTU NRBP1 FERMT2 NME4 ARL6IP4 MGP NCS1 COX6C SEC61G SEC62 FAM180B PLXDC1 AGTRAP TRMT112 PRKAG1 NBPF19 MEPCE SGCE TRAPPC2B PSMF1 RBBP6 SAV1 ABLIM1 PRICKLE2 CD52 SERTAD3 DNAJB11 HNRNPAB SHOC2 COX6B1 DPM3 IGF1 ADAMTSL4 HLA-E INAFM1 PRG4 COL5A1 KLF13 NDUFA6 NUFIP2 NOLC1 CITED2 RPS10 CLIC1 SEC63 IMP3 CAT SNAI2 DST IFI27 RPS14 MRPS18C TP53I13 KPNA4 TSKU CCDC51 RAB32 CDK11B NR4A1 NAMPT PLPP1 FCGRT PI16 ZBED11 NIN ELANE PINK1 YBEY RPS26 PTMA DNAJC3 SAP30 ZNF414 RPS27 CDIPT CDK11A SMOC1 RBM25 DCTN2 ERICH1 ANOS1 PCYOX1 KPNA3 FIBIN SH3BGRL3 ZNF423 POSTN SLC20A1 LRRC32 PCDH7 BCL3 CFL1 SYNCRIP PDCL3 MYLK SERBP1 GNB2 RALGPS2 ARPC5 GSTK1 DUSP14 RPL30 CREB5 BDKRB2 RPL13 DNM1 POMP TENM1 FGF18 FGF10 ERCC1 GPATCH2 MAP7D3 CD248 TAGLN2 MAPRE1 FOXP1 IFFO1 TXNDC17 HNRNPA2B1 HLA-DQA1 RPL38 DOCK9 TXNDC15 KIF22 SMARCD2 YWHAB UAP1 STOM GFPT2 PCNT CKLF KLHL15 SERPINB8 CTSF SLC25A5 ADK TAF1D CSF1 SKIL CTCF IL1R1 MRPL54 NCOA7 ABHD14B F3 DDX60L RPL19 SPSB1 AHNAK CBX3 LHFPL6 LDLR SSC5D TXNL4A SRGAP2C ADAM22 SULF1 TRIM44 MBP RPS16 TTL TGFBR1 ECH1 XBP1 RTL8A TBCA EHBP1 LY96 BIN1 TMEM176A TRIP6 GAS6 CCDC167 PPP1R12A RPS29 ANGPTL4 IL17RD SPP1 PRRG3 COPZ1 RPS7 BRD4 PPP4C BRD9 ATP5MC1 SUB1 CEBPZ UBL5 RARS2 DACT1 ZNRF1 RTN3 DUSP5 MX2 PCOLCE TSHZ2 EPC1 ATG14 PLCB1 NRP1 SCARA3 HSD17B7 PTGS2 TCEAL9 ATP5MC2 IQSEC1 PYCARD CANX APBB1IP WBP4 VAMP2 C15orf61 PHAX KCNK1 APLP2 SLC17A7 LSM3 COX6A1 PGAM1 MPHOSPH8 PPP2R2A GUCY1A2 RIPOR3 SLC16A1 CRYL1 TNFAIP8 RTN4 CTNNAL1 IFNGR2 RNASEH1 ANXA7 PAFAH1B1 PCMT1 RILP CNOT4 USP12 TSPAN4 STAMBP ARL14EP IRAK1 RRAS SLC2A4RG DDX27 TMEM135 ADH1B DDIT4 TRAPPC2L MORC4 DPYSL2 FLNB ATF3 HSPB8 SLC17A5 C14orf132 POLR2L AURKAIP1 ZBTB35 CLU EID1 SNCG BOLA3 IFITM1 CHPT1 KCTD12 HSP90AA1 PAM DDX24 TMEM167A CSNK1G2 FXR1 PRCP EXT1 SEC61B H2AX BASP1 SNX17 FAM20A CLDN11 COL12A1 ARF3 PDLIM7 YIF1A KDM6B MZT2A ZEB2 PSMA7 CSRP1 WTAP PDE7A MASP1 GABARAPL1 PET100 SRRM1 RNPEPL1 EML1 JTB COX5B CCDC144A ALCAM THY1 JAM2 TMEM256 ZNF460 RPL23A TAGLN PLK2 GSTM5 SMURF2 BAG5 HDAC7 KLF11 NTRK2 FMNL1 GALNT15 GHR IL17RC GLRX CORO1C EEA1 UPF2 CRIP1 TIMP2 ANP32B MBNL1 SELENOS GLI3 RSRC2 TFRC SLFN11 ACTR3 LASP1 NAV1 WNK1 PHLDB2 METRNL VPS36 RASSF2 TPM4 SERPING1 ECI1 RAB1A PLP2 RUFY1 TMEM263 MYC TRIOBP IGFBP6 NSRP1 SDK1 GNPNAT1 CCDC34 RPS18 PPP1CB RRAS2 COPE GORASP2 STING1 IFNAR1 HLA-B KMT2B PRELID1 UBALD2 LIMS2 WWC3 EPB41L3 POLR2J HNMT BDH2 METTL27 H4C3 MGAT1 CHCHD1 ACTB FAM43B CSTB FAM133B CCT6A RPS3A ZYX DPP4 TMEM176B PODN MAP1LC3A PTS ARHGAP21 ZNF593 WASF2 CLEC3B ERN1 PSMC2 FAH ADD3 PFN1 RBM42 PPM1L POLDIP2 ABHD17A CLTC OGN CLMP RBM39 BSG NUCB1 ZNF436 SNRPD1 CHD3 NPDC1 FUCA2 HSPA8 SYNPO2 MX1 AP2M1 AHNAK2 CCDC71L SOX4 SNX24 RPS17 RABEP1 TMEM222 OS9 HERPUD1 CHD4 PSMG4 IL1B OARD1 ITGB1BP1 IRF2 SQLE COQ10B UBE2B RNF44 DBI NDUFA12 SLC39A7 PPM1G TNFRSF12A EID3 PIEZO1 TESK1 PGM3 STXBP6 S1PR3 MAP1LC3B GYPC VGLL4 B2M POLR2E RHOQ ZFR FBN1 ANKRD17 CYB561 CDC42EP4 MLXIP RPS27A CEP63 PPIA MAFF MGST1 SLC9B2 MYL12B RIPK2 TGFB1I1 URM1 LRRC8A ITPRIPL2 TPST1 CD34 AKAP12 CYP1B1 FLRT2 CSGALNACT1 BGN BAZ1B LGALS8 COX16 DAPK2 NACA GALNT16 ECM1 ADAR COL4A1 C6orf132 B4GALT5 SH3D19 RABL6 IFITM3 CPXM1 CHMP3 RPS6 COX4I1 FOSB TOMM20 KCNE4 CNBP PIGT HNRNPA1L3 GDE1 CREB3L2 FYN RABAC1 TRERF1 CA12 SNTA1 FBXW5 THG1L CD109
Column: 11658_2024_635_MOESM5_ESM.xlsx-hub_genes_modules_info-Table_S5_Gene-coexpression_modules_identified_in_ASCs_through_hdWGCNA

Genes (814): KRAS SPON2 IER2 AADAC COMT PLXNA2 TNFAIP2 GUCY1A2 DDR2 GLUL RAB23 FGL2 GJA1 ANKRD36C RHOQ GAPDH HSD3B7 COL6A2 EDEM2 PRICKLE1 SFRP4 GEM EMCN CD55 RASD1 TNS1 ACTR3 CILP ARL4D ABCA6 SOD3 LDHA PAM TMEM150C IL32 CCDC146 TPM1 DEPP1 AEBP1 CRISPLD2 RPS19 GLT8D1 NR2F2 TRIOBP FAM13A GADD45B NFKBIZ C6orf132 GPSM2 RNF24 SLC37A3 CAMK2D SPARC PRRX2 KIF5B GAS6 SDC2 SH3D19 PRELP SH2D4A TMT1A ABLIM1 TUBB4B SMURF2 C11orf96 GALNT10 CD36 ASS1 CFH MFGE8 ARL4C POLR2L FABP5 SCCPDH HSPA8 TSHZ2 YWHAQ EMP1 F3 ISM1 PI16 DKK1 PID1 CMTM3 MYL9 CUTC C15orf61 FKBP2 LMO3 LTBP1 TUSC3 THBD SERPINF1 MZT2A BLOC1S1 TMTC1 APOD FTL CRIP1 GLUD1 ARPC5 JDP2 ALDH1A1 PTPRA NABP1 AIF1L CRYL1 SRPX SRPK2 MYO1D MT-ND3 CLEC3B TAX1BP3 RPS27A TNFAIP6 SFRP1 ADAMTS5 HCFC1R1 PRSS23 USP53 HINT1 ZNF106 CALD1 LDB2 DDAH2 CNTN3 GLIPR2 TPM2 TUBA1A ISLR HEG1 PTGDS HEBP2 COL4A1 C12orf75 ANP32B APOC1 MYL12A PRRX1 CFL1 CTSK FLNC CDK6 CAPZB PIK3R1 WNT4 ANXA4 DYNLT1 CST3 SAMHD1 GUK1 TYMP SPSB1 DNM1 SH3GLB2 SLPI SLC4A4 ZEB1 MIEN1 VIM ATP2B1 ANXA5 MAP4 MT1M ANTXR1 DPYSL2 RAB32 MMP23B IGFBP6 ABCA9 CCN5 MGST1 CYP4B1 KLF3 BIN1 PRNP ADH1B TSPAN15 VKORC1 SPRY2 CSF1 VSIR OGDH COTL1 C7 LRRN4CL MT-ND5 IGFBP3 MT-ND4L ADGRD1 COL15A1 GALNT12 MGP CADM3 PLPP3 SCARA5 TUBB6 CORO1C SPRY1 BGN TSPAN8 RPL11 MT2A CAPS MT-CO2 NCOR2 BDH2 SWAP70 MRPS6 SERF2 LHFPL6 IFNAR1 C17orf58 IGSF10 PLXDC2 FAM114A1 TMEM167A ANXA7 MFAP4 LAMA2 ITGAV YWHAB TPM4 S100A4 STEAP1 ITGA5 FBN1 HAS2 CLEC11A TXN VCAM1 PDE7A BAG2 ANGPT1 GGT5 ADI1 PAPSS2 SOD2 NTN4 CXCL14 MITF NEXN BMPER INMT CAP1 PDGFRB C3 ADAM9 MARCKSL1 RND3 CREG1 KLF4 SNAI2 TNNT3 S100A6 CHST12 CKAP4 PTGES JAG1 SETBP1 PSD3 CAV1 THBS2 CD70 PPP1R15B PNRC1 CEBPA KCTD12 PDLIM7 ITGA11 GAS7 S100A11 TMED9 MPZL1 VASN IL33 ANK2 B2M CHI3L1 MT-ATP6 LPP NRBF2 KREMEN1 IMPA2 MRPL33 NR4A1 GADD45G DUSP1 ATP8B4 CCBE1 PMEPA1 PTHLH GLT8D2 SLC20A1 SPRYD3 BCAT1 ENPP2 PLK2 DPT SNCG TGFBR1 FLNB GALNT1 CDA XG TPPP3 KIF21A NAV2 PPIC S100A16 GPRC5A ITIH5 LRP6 CPB1 OGN RAP1B LGR4 TMSB4X SULF1 P4HB TCF4 TSC22D1 HUNK SNX21 JUN COPRS NT5E AKAP12 MAML2 FNDC1 PHLDB2 GPC3 YBX1 PDLIM1 RPS18 C1QTNF2 ADH1C COLEC12 LRRC17 EMP3 SSR3 LGALS1 MAP1B PDPN GSC LMO4 ABCA10 NUPR1 ANGPTL5 MID1IP1 PIGT ADD3 TPST1 YWHAZ CALU NTM HRH1 COL3A1 PTGFR TAGLN2 CAVIN3 SLC43A3 OAZ1 SMOC1 CMKLR2 ARHGAP20 ARRDC3 ADAMTS16 COL16A1 BDKRB2 CEBPB PCDH9 CCN1 ROBO3 CAPNS1 NFIA MSN RHOB GSN MICOS10 LUM MYCBP2 DBN1 LTBP4 AXL CDC42 TRIO TNFSF9 CLTB PROCR CD248 PLEKHH2 SLC40A1 MTURN GPX3 TMEM35A CDH11 DIAPH1 IL11RA EMP2 WNT2 ASAP2 CRABP2 WNT11 CIRBP SERPINA5 DPP4 COL5A1 CNTFR TUBA1B TNFRSF12A ITGB5 APBB1IP BHLHE40 GLRX PRDX1 NDRG2 AOX1 MYOC RFLNB GNPNAT1 SRGAP2C CHL1 CHCHD10 SLC5A3 ID4 AKR1C1 RAC1 VMP1 NAMPT TSPAN18 NBL1 EBF2 PPP1R14B JADE1 MT1X MASP1 TAF10 MYADM CD151 PLAT EIF4G2 MYL12B NID1 RPL5 SNED1 SRPX2 NPR1 ANGPTL1 TNFRSF11B A2M SGMS2 INHBB ITGBL1 ALDH2 GASK1B FERMT2 CDO1 STX4 LASP1 SH3PXD2B EXT1 CBR3 ABCA8 ID1 FXYD5 ADAMTS6 COL6A3 CAMK2N1 SGCE IFI27 EFHD1 ADIRF COL4A2 CD9 RAB13 MYOF RRAS ZYX CYGB TMEM176B MFAP5 CYP26B1 OPTN RPL12 STON2 KHDRBS3 WNT10B DYNLL1 PDLIM5 MGAT1 ID3 PDGFD ADAMTS2 ANGPTL4 RRAS2 MYDGF ADK TGFBR3 FBLN1 CP PDGFRA NPY1R FBLN2 RBMS1 MGLL CYB5A NOP10 ADAMTSL4 PPL SQSTM1 MT-ND2 ECM1 STXBP6 NID2 MAN1A1 MYL6 TIMP2 KCNAB1 STK17A SPARCL1 FAM180B GRK5 ORAI3 PRDX6 SELENOS GRINA HLA-DRB1 FNDC5 DLGAP4 ACTB ZFP36 EMILIN1 MAFB CD63 TMEM109 FOSB SDCBP COL8A2 RBPMS OMD LOXL1 DYNLRB1 PERP ATP2B4 PODN PXDNL EMILIN2 ACACB EPHX1 AKR1C2 NHSL1 SEMA3B FSTL1 NANS FMO2 ANXA2 CHI3L2 IGFBP7 C1S GFPT2 GYPC EPSTI1 FKBP5 MT1A SDK1 MT-CYB SNX7 UAP1 PLAAT4 SNTA1 FZD4 FABP3 BOC TAGLN NFIB RHOA RPL6 TRIM8 PRG4 MEST GDF10 ACTG1 PCOLCE2 ARPC1B MDK MARCHF2 OSR2 CALM1 IRF1 COL18A1 LGALS3 CCNY CPVL CCDC186 CD74 BTG1 CD302 NRP1 HSPG2 HAS1 TMEM176A OLFML2A CITED4 EFEMP1 SLIT3 RARRES2 FAM107B SH3BGRL3 FTH1 RHOC LOX LIMA1 ANOS1 DPYSL3 PFN1 CCL2 TMOD3 SNRPD3 TMEM119 LMOD1 AP2M1 TNFSF13B BICC1 IQSEC1 HSPB6 FMO1 TBC1D12 APOE SVBP BZW1 ADGRG2 TIMP1 ADM SLC38A2 RPL18 FST SELENOP ALDH1A3 SEMA3C KANK1 VEGFA PDK4 GNAI2 RPL35A GHR RPL13 LOXL2 PMP22 ARPC2 RPL32 CD99 C1QTNF3 LAPTM4A CDC42EP2 CLEC2B SELENOM WDR1 OST4 DHRS3 MEDAG CLIC1 IGFBP5 LRP1 PTGIS SCPEP1 FN1 AGTRAP CD34 CDKN1C FGF7 EPB41L3 RPL39 ARID5B TXNL4A HDLBP EDIL3 STIM1 KCNE4 CCND1 PLXDC1 HMCN2 IQGAP1 ANKRD28 AHNAK2 NTRK2 PPARG DYNC1H1 RAP1A OLFML2B ZFHX3 RHOBTB3 PCSK6 CREB5 LRP1B LMCD1 ACE GPX4 GOLIM4 PPP1R12B SMIM14 ATP5F1E FIBIN CYSTM1 CYP1B1 TMEM106C RPL37 MT-CO1 APP CPXM1 SVEP1 CDV3 DST MAP7D3 IER3 PLAC9 CTHRC1 ORAI1 NPTN PXN STK32B UGP2 CAMK1D MT-ND1 HTRA3 ZNF385A MYLK F10 PPIA GALNT16 UGDH PLCB1 S100A10 EVI5 LIMS2 FNDC4 SPSB4 RGS10 CCN2 IDS ACSL3 PKM PHLDA3 IL6ST RPS23 ARHGAP29 NPDC1 FLNA FBLN5 POSTN SETD7 SFRP2 ABL2 BMP7 HIGD1A FABP4 GALNT15 MARCKS CXCL12 TES PAMR1 ACTN1 VCAN THBS1 GNG5 PLPP1 IGFBP4 GSTM5 PALM DOCK4 RGCC HDAC7 TNMD ARLN TNFSF10 RNH1 CDC42BPB KPNA2 SPTAN1 ARHGDIB CCDC71L IGF1 LIMCH1 CTSF BASP1 COX6C PPP2R2A GNB2 UTRN CTSH ATP5PD ACKR3 FXYD1 RERG LAMC1 REV3L DBI ECM2 TXNIP EVA1B WNK1 YWHAH NEDD9 METRNL MT-CO3 MT-ND4 CPE TNXB AHNAK DACT2 COL1A1 KLF2 RPS9 DEFB1
Column: 11658_2024_635_MOESM6_ESM.xlsx-CD55positive_CTRL_vs_CD55negati-Unnamed_5

Genes (94): FN1 DSC2 CCL2 IL34 CDH5 CCL3L1 JAM2 CD80 CADM1 CCL14 CX3CL1 NEGR1 ANGPTL2 DLL4 VEGFA PPY ESAM COL4A2 TNC PGF HLA-DMB COL1A1 EFNB2 MDK CCL20 COL6A1 XCL2 HLA-DOA RETN COL1A2 CD86 CXCL1 HLA-DQB1 CD69 CXCL16 IL1B HGF ANGPTL1 C3 HLA-DRA CCL17 VEGFD COL6A2 PTPRC PECAM1 CCL3 TNN XCL1 LGALS9 JAG1 CXCL3 NCAM1 THY1 COL6A3 CD70 CADM3 SIGLEC1 HLA-DRB1 LCK FCER2 TNFSF9 COL6A6 EDN1 HLA-DQA2 CCL5 HLA-DPB1 SELL GAS6 TNF HLA-DQA1 COL4A4 CD40LG THBS1 CXCL2 HLA-DPA1 COL4A1 HLA-DMA HLA-DOB THBS2 TNXB HLA-B CXCL8 ICAM2 CCL19 TNFSF13B CLEC2D CCL18 CXCL12 ICAM1 HLA-DRB5 CSF2 PTN ANGPTL4 ITGB2
Column: 11658_2024_635_MOESM7_ESM.xlsx-CTRL-Unnamed_2

Genes (58): CD36 MET C3AR1 KLRB1 CD8B PODXL ESAM CD8A TLR4 ACKR1 NEGR1 CX3CR1 ACKR3 JAM2 EPHB1 ACKR4 NOTCH3 CTLA4 MERTK HAVCR2 PTPRC ICAM1 CD274 CXCR6 CDH11 MRC1 CD40 LILRB3 KDR EDNRB CD27 CSF1R CD34 TNFRSF1B PECAM1 TNFRSF13B CCR6 CXCR4 CD4 DSG2 TNFRSF17 CDH5 CCR7 NCAM1 CCR1 ICAM2 SPN TNFRSF9 SDC1 CADM3 NPY1R EDNRA CADM1 FLT1 TNFRSF13C XCR1 SDC2 IL1R2
Column: 11658_2024_635_MOESM7_ESM.xlsx-CTRL-Unnamed_3

Genes (28): TNFRSF9 PECAM1 ITGB2 PTN SELL NPY FN1 THBS1 CD86 CD80 PTPRC TNFSF13B HGF VEGFA LCK CD70 FCER2 ESAM RNASE2 IL4 CRYGC TNF NCAM1 CD40 F11R CDH5 THY1 IL1A
Column: 11658_2024_635_MOESM7_ESM.xlsx-CTRL-Unnamed_8; 11658_2024_635_MOESM7_ESM.xlsx-LoS-pathway_name

Genes (94): ANGPTL4 EDN1 IL34 XCL1 CD40LG HLA-DMB IL1B MDK ESAM GZMA PGF TNFSF9 CADM3 ICAM1 JAM2 DSC2 CLEC2D TNN FN1 SIGLEC1 HLA-DPB1 EFNB2 CCL3L1 TNC HGF THBS4 CD70 HLA-DQA2 COL1A1 PECAM1 HLA-DQA1 LCK CCL3 HLA-DOB LGALS9 CD80 CCL14 CTSG COL4A1 CSF2 ICAM2 HLA-DMA SELL PPY TNFSF13B VEGFD PTPRC C3 CX3CL1 XCL2 COL6A6 CXCL8 COL6A1 IL1A THBS1 HLA-DRA CCL2 CADM1 FCER2 COL6A2 HLA-DQB1 CD86 CCL19 ITGB2 DLL4 COL6A3 HLA-DRB1 COL4A2 CCL5 HLA-DRB5 CXCL9 TNXB CXCL2 PTN CXCL3 NCAM1 CD69 CCL20 JAG1 HLA-DOA THY1 COL1A2 CDH5 GAS6 RETN ANGPTL1 TNF CXCL12 NEGR1 VEGFA ANGPTL2 HLA-B HLA-DPA1 THBS2
Column: 11658_2024_635_MOESM7_ESM.xlsx-LoS-ligand

Genes (59): SPN DSG2 TNFRSF17 CD36 EDNRB JAM2 ESAM CADM3 CD8A CXCR4 CTLA4 ACKR1 CD8B SDC1 TNFRSF1B HAVCR2 CCR1 KDR NCAM1 C3AR1 CCR7 TNFRSF9 LILRB3 KLRB1 MRC1 CXCR3 NEGR1 EPHB1 CCR6 CD4 NPY1R CDH11 PTPRC CD40 TNFRSF13C TLR4 IL1R2 F2RL3 CSF1R PODXL ICAM1 PECAM1 NOTCH3 ACKR4 CD34 XCR1 CADM1 ACKR3 ICAM2 MET CD274 TNFRSF13B SDC2 MERTK CD27 FLT1 CDH5 EDNRA CX3CR1
Column: 11658_2024_635_MOESM7_ESM.xlsx-LoS-receptor

Paper: PMC11363359 (part 2 of 2)
